Paper: PMC9634000 (part 5 of 6)
Gene lists read by software from the paper's tables and supplementary files (Rummagene). Names were converted to human gene symbols, whatever the organism studied; row order is not kept.

Column: Table_1.xlsx-S2-Unnamed_204
Caption: low-risk group ( Figure 6H ). Detailed results of GSVA were listed in the **Data Files S8**  Results of GSVA for high and low-risk groups  Click here for additional data file
Genes (9): SQLE, HECW2, HBEGF, BPIFB1, CMSS1, FOXP1, GSN, PARP9, NR3C2

Column: Table_1.xlsx-S2-Unnamed_205
Caption: low-risk group ( Figure 6H ). Detailed results of GSVA were listed in the **Data Files S8**  Results of GSVA for high and low-risk groups  Click here for additional data file
Genes (9): NR4A1, KYAT3, SRM, OASL, IFIT2, HDGF, DYNC2I2, FLII, PARP8

Column: Table_1.xlsx-S2-Unnamed_206
Caption: low-risk group ( Figure 6H ). Detailed results of GSVA were listed in the **Data Files S8**  Results of GSVA for high and low-risk groups  Click here for additional data file
Genes (9): TLR10, HDGFL3, MSRA, PARP14, SSR3, CRABP2, JPT2, FIG4, NR4A2

Column: Table_1.xlsx-S2-Unnamed_207
Caption: low-risk group ( Figure 6H ). Detailed results of GSVA were listed in the **Data Files S8**  Results of GSVA for high and low-risk groups  Click here for additional data file
Genes (9): ZNRD2, GATA6, PAQR8, NR4A3, HGF, CRABP1, LYN, EMC1, FGD2

Column: Table_1.xlsx-S2-Unnamed_208
Caption: low-risk group ( Figure 6H ). Detailed results of GSVA were listed in the **Data Files S8**  Results of GSVA for high and low-risk groups  Click here for additional data file
Genes (9): HTN3, FCRLA, STK17A, CENPU, IGLL1, RBP7, NR5A1, PAPLN, TECPR2

Column: Table_1.xlsx-S2-Unnamed_209
Caption: low-risk group ( Figure 6H ). Detailed results of GSVA were listed in the **Data Files S8**  Results of GSVA for high and low-risk groups  Click here for additional data file
Genes (10): SVIL, UBE2B, DUOX1, IAPP, NR5A2, FCRL5, PAK1, CCDC50, IL2RB, NUP58

Column: Table_1.xlsx-S2-Unnamed_210
Caption: low-risk group ( Figure 6H ). Detailed results of GSVA were listed in the **Data Files S8**  Results of GSVA for high and low-risk groups  Click here for additional data file
Genes (10): PAG1, FCRL2, IFNA1, IL2RG, OBP2B, HACD2, TAGLN, NR6A1, TSTD2, KAZN

Column: Table_1.xlsx-S2-Unnamed_211
Caption: low-risk group ( Figure 6H ). Detailed results of GSVA were listed in the **Data Files S8**  Results of GSVA for high and low-risk groups  Click here for additional data file
Genes (10): FYRD1, NRP1, BHLHE40, RBP2, OTULINL, PLCG2, IFNA10, IL6R, FCRL1, MIIP

Column: Table_1.xlsx-S2-Unnamed_212
Caption: low-risk group ( Figure 6H ). Detailed results of GSVA were listed in the **Data Files S8**  Results of GSVA for high and low-risk groups  Click here for additional data file
Genes (10): IFNA13, NRP2, MYO1E, ELOC, OSTF1, MB, FCGR2B, IL7, TFPI2, LCN15

Column: Table_1.xlsx-S2-Unnamed_213
Caption: low-risk group ( Figure 6H ). Detailed results of GSVA were listed in the **Data Files S8**  Results of GSVA for high and low-risk groups  Click here for additional data file
Genes (9): FBXO41, TIMP2, CORO1A, CETP, OGFR, IFNA14, FGL2, OSGEP, IL7R

Column: Table_1.xlsx-S2-Unnamed_214
Caption: low-risk group ( Figure 6H ). Detailed results of GSVA were listed in the **Data Files S8**  Results of GSVA for high and low-risk groups  Click here for additional data file
Genes (9): POU2F2, FBXO10, OSBPL3, IFNA16, FABP12, OPRD1, TNFAIP2, CXCR2, GRN

Column: Table_1.xlsx-S2-Unnamed_215
Caption: low-risk group ( Figure 6H ). Detailed results of GSVA were listed in the **Data Files S8**  Results of GSVA for high and low-risk groups  Click here for additional data file
Genes (8): IFNA17, FABP9, IL9R, OPRK1, ARAP3, TNFRSF12A, AFF3, OSBPL11

Column: Table_1.xlsx-S2-Unnamed_216
Caption: low-risk group ( Figure 6H ). Detailed results of GSVA were listed in the **Data Files S8**  Results of GSVA for high and low-risk groups  Click here for additional data file
Genes (9): IFNA2, GM2A, IL10RA, OAS3, BPIFA1, NIBAN3, OPRL1, LGALS3, TNFSF12

Column: Table_1.xlsx-S2-Unnamed_217
Caption: low-risk group ( Figure 6H ). Detailed results of GSVA were listed in the **Data Files S8**  Results of GSVA for high and low-risk groups  Click here for additional data file
Genes (9): IL15, OPRM1, OAS2, LCNL1, IFNA21, F5, POU2AF1, ZIC2, TNXB

Column: Table_1.xlsx-S2-Unnamed_218
Caption: low-risk group ( Figure 6H ). Detailed results of GSVA were listed in the **Data Files S8**  Results of GSVA for high and low-risk groups  Click here for additional data file
Genes (9): C8G, IL15RA, HBG1, FNBP4, NTN4, OSMR, IFNA4, TOMM40, EVI5L

Column: Table_1.xlsx-S2-Unnamed_219
Caption: low-risk group ( Figure 6H ). Detailed results of GSVA were listed in the **Data Files S8**  Results of GSVA for high and low-risk groups  Click here for additional data file
Genes (9): OXTR, UROS, EPHX1, SPAG11A, SLA, NRIP1, TP53INP1, IFNA5, IL16

Column: Table_1.xlsx-S2-Unnamed_220
Caption: low-risk group ( Figure 6H ). Detailed results of GSVA were listed in the **Data Files S8**  Results of GSVA for high and low-risk groups  Click here for additional data file
Genes (9): IFNA6, PGR, TNFRSF9, RGS2, PI15, BIRC3, TPI1, NPL, EPB41L2

Column: Table_1.xlsx-S2-Unnamed_221
Caption: low-risk group ( Figure 6H ). Detailed results of GSVA were listed in the **Data Files S8**  Results of GSVA for high and low-risk groups  Click here for additional data file
Genes (9): PGRMC2, NOX1, NPC2, EGR1, IDO1, IFNA7, NAMPT, TPM1, WIPF1

Column: Table_1.xlsx-S2-Unnamed_222
Caption: low-risk group ( Figure 6H ). Detailed results of GSVA were listed in the **Data Files S8**  Results of GSVA for high and low-risk groups  Click here for additional data file
Genes (10): NLN, TPM2, STX6, PMP2, IGL, CXCL10, TPD52, PLAUR, EBF1, IFNA8

Column: Table_1.xlsx-S2-Unnamed_223
Caption: low-risk group ( Figure 6H ). Detailed results of GSVA were listed in the **Data Files S8**  Results of GSVA for high and low-risk groups  Click here for additional data file
Genes (9): IGL, APOD, TRIM22, IFNB1, UBE2L6, E2F5, PLXNA1, INPP5A, NFATC2

Column: Table_1.xlsx-S2-Unnamed_224
Caption: low-risk group ( Figure 6H ). Detailed results of GSVA were listed in the **Data Files S8**  Results of GSVA for high and low-risk groups  Click here for additional data file
Genes (9): NFATC1, PLXNA2, TUBG1, INPP5D, ORM2, IFNE, CA2, DTX1, MS4A1

Column: Table_1.xlsx-S2-Unnamed_225
Caption: low-risk group ( Figure 6H ). Detailed results of GSVA were listed in the **Data Files S8**  Results of GSVA for high and low-risk groups  Click here for additional data file
Genes (8): DRAM2, IRF1, ORM1, IFNG, SERPING1, UAP1, PLXNA3, BCL11A

Column: Table_1.xlsx-S2-Unnamed_226
Caption: low-risk group ( Figure 6H ). Detailed results of GSVA were listed in the **Data Files S8**  Results of GSVA for high and low-risk groups  Click here for additional data file
Genes (9): PLXNA4, IRF4, TNF, IFNK, SMAD3, NDST1, VMP1, DMXL1, UBE2J1

Column: Table_1.xlsx-S2-Unnamed_227
Caption: low-risk group ( Figure 6H ). Detailed results of GSVA were listed in the **Data Files S8**  Results of GSVA for high and low-risk groups  Click here for additional data file
Genes (10): NCOA4, DENND5B, IGL, IRF5, UMPS, PLXNB1, ADAM28, CTSG, MFSD1, IFNW1

Column: Table_1.xlsx-S2-Unnamed_228
Caption: low-risk group ( Figure 6H ). Detailed results of GSVA were listed in the **Data Files S8**  Results of GSVA for high and low-risk groups  Click here for additional data file
Genes (9): PRTN3, IRF6, IGF1, PCK1, NCKAP1L, DNAJC10, DENND4B, VAMP4, PLXNB2

Column: Table_1.xlsx-S2-Unnamed_229
Caption: low-risk group ( Figure 6H ). Detailed results of GSVA were listed in the **Data Files S8**  Results of GSVA for high and low-risk groups  Click here for additional data file
Genes (8): MAPK1, NCF2, PLXNB3, IRF7, VDAC1, DDR1, STAT6, IGF2

Column: Table_1.xlsx-S2-Unnamed_230
Caption: low-risk group ( Figure 6H ). Detailed results of GSVA were listed in the **Data Files S8**  Results of GSVA for high and low-risk groups  Click here for additional data file
Genes (9): IL10, PML, PLXNC1, MYCN, HLA-DQB2, WBP2, ISG20, DAPP1, NCEH1

Column: Table_1.xlsx-S2-Unnamed_231
Caption: low-risk group ( Figure 6H ). Detailed results of GSVA were listed in the **Data Files S8**  Results of GSVA for high and low-risk groups  Click here for additional data file
Genes (9): IL11, NAIP, PIM1, AEN, CYTH1, ITGA4, IGLL1, PLXND1, WDHD1

Column: Table_1.xlsx-S2-Unnamed_232
Caption: low-risk group ( Figure 6H ). Detailed results of GSVA were listed in the **Data Files S8**  Results of GSVA for high and low-risk groups  Click here for additional data file
Genes (9): IL12A, WSB1, SPOPL, ITGAM, NADK, CYBB, ABCA1, PPARA, CYSLTR1

Column: Table_1.xlsx-S2-Unnamed_233
Caption: low-risk group ( Figure 6H ). Detailed results of GSVA were listed in the **Data Files S8**  Results of GSVA for high and low-risk groups  Click here for additional data file
Genes (9): PPARD, WSB2, IL12B, NAAA, SIGLEC5, BPIFA2, ITGB2, MAP3K8, CYBB

Column: Table_1.xlsx-S2-Unnamed_234
Caption: low-risk group ( Figure 6H ). Detailed results of GSVA were listed in the **Data Files S8**  Results of GSVA for high and low-risk groups  Click here for additional data file
Genes (9): ISG20, WTAP, ITGB7, PPARG, BSG, CYB561D2, PIGS, IL13, MYO5A

Column: Table_1.xlsx-S2-Unnamed_235
Caption: low-risk group ( Figure 6H ). Detailed results of GSVA were listed in the **Data Files S8**  Results of GSVA for high and low-risk groups  Click here for additional data file
Genes (9): MYO1F, ZNF219, BCL3, PRLHR, CYB561A3, ITK, IL15, LETMD1, LIMK2

Column: Table_1.xlsx-S2-Unnamed_236
Caption: low-risk group ( Figure 6H ). Detailed results of GSVA were listed in the **Data Files S8**  Results of GSVA for high and low-risk groups  Click here for additional data file
Genes (9): CXCR5, IL16, MTUS1, TMEM259, JAK2, ZNF83, SMC6, ISG20L2, PRLR

Column: Table_1.xlsx-S2-Unnamed_237
Caption: low-risk group ( Figure 6H ). Detailed results of GSVA were listed in the **Data Files S8**  Results of GSVA for high and low-risk groups  Click here for additional data file
Genes (9): NOX5, PTAFR, ACSS2, KIF2A, IL17A, MTSS1, CTSZ, EVI2B, SPIB

Column: Table_1.xlsx-S2-Unnamed_238
Caption: low-risk group ( Figure 6H ). Detailed results of GSVA were listed in the **Data Files S8**  Results of GSVA for high and low-risk groups  Click here for additional data file
Genes (9): IL17B, ACIN1, PTGDR, PAK1, KIR2DL4, MTM1, NOX3, NR1H2, CTSH

Column: Table_1.xlsx-S2-Unnamed_239
Caption: low-risk group ( Figure 6H ). Detailed results of GSVA were listed in the **Data Files S8**  Results of GSVA for high and low-risk groups  Click here for additional data file
Genes (9): CREG1, KLRB1, CR2, MTAP, WDR1, PTGDS, SEL1L3, IL17C, DUOX2

Column: Table_1.xlsx-S2-Unnamed_240
Caption: low-risk group ( Figure 6H ). Detailed results of GSVA were listed in the **Data Files S8**  Results of GSVA for high and low-risk groups  Click here for additional data file
Genes (9): KLRC1, ARMCX3, MSN, TLR3, CR1, IL17D, PTGER1, FOXP1, UBXN6

Column: Table_1.xlsx-S2-Unnamed_241
Caption: low-risk group ( Figure 6H ). Detailed results of GSVA were listed in the **Data Files S8**  Results of GSVA for high and low-risk groups  Click here for additional data file
Genes (9): MRPL19, TOP2A, TFRC, RHOC, ART4, IL17F, PTGER2, CORO2B, KLRC3

Column: Table_1.xlsx-S2-Unnamed_242
Caption: low-risk group ( Figure 6H ). Detailed results of GSVA were listed in the **Data Files S8**  Results of GSVA for high and low-risk groups  Click here for additional data file
Genes (9): IL18, KLRD1, IFIH1, EIF2AK1, ACTL6A, PTGER3, HLA-DRB1, MRC1, CORO1C

Column: Table_1.xlsx-S2-Unnamed_243
Caption: low-risk group ( Figure 6H ). Detailed results of GSVA were listed in the **Data Files S8**  Results of GSVA for high and low-risk groups  Click here for additional data file
Genes (9): ALAS2, KRTAP5-9, CFB, LRP1, IRF4, PTGER4, MPP1, CORO1A, IL19

Column: Table_1.xlsx-S2-Unnamed_244
Caption: low-risk group ( Figure 6H ). Detailed results of GSVA were listed in the **Data Files S8**  Results of GSVA for high and low-risk groups  Click here for additional data file
Genes (9): LAG3, TRIM5, PHF21A, MPDU1, COPS3, PTGFR, IL1A, LMO2, LGALS9

Column: Table_1.xlsx-S2-Unnamed_245
Caption: low-risk group ( Figure 6H ). Detailed results of GSVA were listed in the **Data Files S8**  Results of GSVA for high and low-risk groups  Click here for additional data file
Genes (9): COL14A1, MNDA, BHLHE40, LAIR1, UBE2J1, IDO1, PTH1R, CNPPD1, IL1B

Column: Table_1.xlsx-S2-Unnamed_246
Caption: low-risk group ( Figure 6H ). Detailed results of GSVA were listed in the **Data Files S8**  Results of GSVA for high and low-risk groups  Click here for additional data file
Genes (9): GDF15, IL38, PTH2R, APOC2, LAIR2, CNR2, ACTA2, MMP9, CENPN

Column: Table_1.xlsx-S2-Unnamed_247
Caption: low-risk group ( Figure 6H ). Detailed results of GSVA were listed in the **Data Files S8**  Results of GSVA for high and low-risk groups  Click here for additional data file
Genes (9): FCGR3A, LAMC1, SHMT2, NEDD4, MMP14, RARA, SLC22A17, CLIC4, IL36RN

Column: Table_1.xlsx-S2-Unnamed_248
Caption: low-risk group ( Figure 6H ). Detailed results of GSVA were listed in the **Data Files S8**  Results of GSVA for high and low-risk groups  Click here for additional data file
Genes (9): RARB, ADIPOQ, NRIP3, RRAS2, IL36A, LCK, MGAT4A, PI3, CIITA

Column: Table_1.xlsx-S2-Unnamed_249
Caption: low-risk group ( Figure 6H ). Detailed results of GSVA were listed in the **Data Files S8**  Results of GSVA for high and low-risk groups  Click here for additional data file
Genes (9): IL37, LCP1, SYK, PGD, MFSD1, STAT3, SPRYD7, CHERP, RARG

Column: Table_1.xlsx-S2-Unnamed_250
Caption: low-risk group ( Figure 6H ). Detailed results of GSVA were listed in the **Data Files S8**  Results of GSVA for high and low-risk groups  Click here for additional data file
Genes (9): GCNT1, MRTO4, CHD7, MFNG, TBX19, IL36B, STAT1, LCP2, ROBO1

Column: Table_1.xlsx-S2-Unnamed_251
Caption: low-risk group ( Figure 6H ). Detailed results of GSVA were listed in the **Data Files S8**  Results of GSVA for high and low-risk groups  Click here for additional data file
Genes (9): MIMS2, SYPL1, IFNL2, MERTK, CEBPB, LEPR, ROBO2, IL36G, SIAH2

Column: Table_1.xlsx-S2-Unnamed_252
Caption: low-risk group ( Figure 6H ). Detailed results of GSVA were listed in the **Data Files S8**  Results of GSVA for high and low-risk groups  Click here for additional data file
Genes (9): MEOX1, ROBO3, SOCS3, FAXDC2, IL1RN, CDKN2A, SUN2, IFITM2, LGALS2

Column: Table_1.xlsx-S2-Unnamed_253
Caption: low-risk group ( Figure 6H ). Detailed results of GSVA were listed in the **Data Files S8**  Results of GSVA for high and low-risk groups  Click here for additional data file
Genes (9): COL16A1, VTA1, CDCA7L, IL2, SEMG1, LGALS9, MEF2C, RORA, MMP11

Column: Table_1.xlsx-S2-Unnamed_254
Caption: low-risk group ( Figure 6H ). Detailed results of GSVA were listed in the **Data Files S8**  Results of GSVA for high and low-risk groups  Click here for additional data file
Genes (9): CD86, TNFSF10, FAM167A, MEF2A, IL20, SNX2, MME, LMO2, RORB

Column: Table_1.xlsx-S2-Unnamed_255
Caption: low-risk group ( Figure 6H ). Detailed results of GSVA were listed in the **Data Files S8**  Results of GSVA for high and low-risk groups  Click here for additional data file
Genes (9): RORC, ME2, CCL20, LOXL2, TPRKB, RAB9A, CD83, HLA-DQA1, IL21

Column: Table_1.xlsx-S2-Unnamed_256
Caption: low-risk group ( Figure 6H ). Detailed results of GSVA were listed in the **Data Files S8**  Results of GSVA for high and low-risk groups  Click here for additional data file
Genes (9): ME1, CD79B, AMFR, IL22, RXFP1, SOCS1, SNX27, COQ2, IRAG2

Column: Table_1.xlsx-S2-Unnamed_257
Caption: low-risk group ( Figure 6H ). Detailed results of GSVA were listed in the **Data Files S8**  Results of GSVA for high and low-risk groups  Click here for additional data file
Genes (9): CD79A, LRCH4, RNASEL, IL23A, CHMP2A, PRICKLE1, MCAM, CCPG1, RXFP2

Column: Table_1.xlsx-S2-Unnamed_258
Caption: low-risk group ( Figure 6H ). Detailed results of GSVA were listed in the **Data Files S8**  Results of GSVA for high and low-risk groups  Click here for additional data file
Genes (9): RXFP3, LSP1, CMC2, MBOAT1, CD74, TTC7A, IL24, CD302, IRF1

Column: Table_1.xlsx-S2-Unnamed_259
Caption: low-risk group ( Figure 6H ). Detailed results of GSVA were listed in the **Data Files S8**  Results of GSVA for high and low-risk groups  Click here for additional data file
Genes (9): LTB, ATOSB, IL15, RXRA, DEPP1, IL25, CD72, MBNL1, SLC15A2

Column: Table_1.xlsx-S2-Unnamed_260
Caption: low-risk group ( Figure 6H ). Detailed results of GSVA were listed in the **Data Files S8**  Results of GSVA for high and low-risk groups  Click here for additional data file
Genes (9): IL26, CD38, CD74, MAT2A, RXRB, KLF1, LY9, APOBEC3F, BDH2

Column: Table_1.xlsx-S2-Unnamed_261
Caption: low-risk group ( Figure 6H ). Detailed results of GSVA were listed in the **Data Files S8**  Results of GSVA for high and low-risk groups  Click here for additional data file
Genes (8): MAPKAPK3, TFEB, AOC1, CD24, CD180, RXRG, PLAAT4, IL27

Column: Table_1.xlsx-S2-Unnamed_262
Caption: low-risk group ( Figure 6H ). Detailed results of GSVA were listed in the **Data Files S8**  Results of GSVA for high and low-risk groups  Click here for additional data file
Genes (9): SOD2, CD22, CHIT1, MAP3K5, LY75, S1PR1, IFNL2, CD83, GASK1B

Column: Table_1.xlsx-S2-Unnamed_263
Caption: low-risk group ( Figure 6H ). Detailed results of GSVA were listed in the **Data Files S8**  Results of GSVA for high and low-risk groups  Click here for additional data file
Genes (8): CD200, LYL1, CMBL, IFNL3, ARHGAP24, MAP3K1, S1PR2, IFNA1

Column: Table_1.xlsx-S2-Unnamed_264
Caption: low-risk group ( Figure 6H ). Detailed results of GSVA were listed in the **Data Files S8**  Results of GSVA for high and low-risk groups  Click here for additional data file
Genes (8): CD1D, CD40, LYN, MAP2K6, FBXO41, GMPR, SCTR, IFNL1

Column: Table_1.xlsx-S2-Unnamed_265
Caption: low-risk group ( Figure 6H ). Detailed results of GSVA were listed in the **Data Files S8**  Results of GSVA for high and low-risk groups  Click here for additional data file
Genes (8): SWAP70, CD1C, IL3, MANBA, SH2D1A, ATP6V1B2, SDC1, TLR7

Column: Table_1.xlsx-S2-Unnamed_266
Caption: low-risk group ( Figure 6H ). Detailed results of GSVA were listed in the **Data Files S8**  Results of GSVA for high and low-risk groups  Click here for additional data file
Genes (8): CD19, SDC2, BANK1, MAF, MAGEB4, IL31, PPIA, NBPF12

Column: Table_1.xlsx-S2-Unnamed_267
Caption: low-risk group ( Figure 6H ). Detailed results of GSVA were listed in the **Data Files S8**  Results of GSVA for high and low-risk groups  Click here for additional data file
Genes (8): MAL, IL32, HFE, LYN, M6PR, CD180, SERPINA1, SDC3

Column: Table_1.xlsx-S2-Unnamed_268
Caption: low-risk group ( Figure 6H ). Detailed results of GSVA were listed in the **Data Files S8**  Results of GSVA for high and low-risk groups  Click here for additional data file
Genes (9): CCNG2, L3MBTL4, PDLIM7, MAN2B1, ZYX, SDC4, LYZ, NCF2, IL33

Column: Table_1.xlsx-S2-Unnamed_269
Caption: low-risk group ( Figure 6H ). Detailed results of GSVA were listed in the **Data Files S8**  Results of GSVA for high and low-risk groups  Click here for additional data file
Genes (9): NLRX1, MAP1B, CCDC50, MXD1, PDIA4, PRCP, LYN, SORT1, IL34

Column: Table_1.xlsx-S2-Unnamed_270
Caption: low-risk group ( Figure 6H ). Detailed results of GSVA were listed in the **Data Files S8**  Results of GSVA for high and low-risk groups  Click here for additional data file
Genes (9): MAP4, PGC, DCBLD2, IL4, SSTR1, DNAH11, C11orf24, LY86, ATP6V0B

Column: Table_1.xlsx-S2-Unnamed_271
Caption: low-risk group ( Figure 6H ). Detailed results of GSVA were listed in the **Data Files S8**  Results of GSVA for high and low-risk groups  Click here for additional data file
Genes (9): SSTR2, GRAMD1C, MATK, BTNL9, LTBR, BCL6, ACSL3, IL5, VEGFA

Column: Table_1.xlsx-S2-Unnamed_272
Caption: low-risk group ( Figure 6H ). Detailed results of GSVA were listed in the **Data Files S8**  Results of GSVA for high and low-risk groups  Click here for additional data file
Genes (9): SSTR5, IL1RN, IKBKE, IL6, MBP, BTLA, FARSA, GUCD1, LST1

Column: Table_1.xlsx-S2-Unnamed_273
Caption: low-risk group ( Figure 6H ). Detailed results of GSVA were listed in the **Data Files S8**  Results of GSVA for high and low-risk groups  Click here for additional data file
Genes (7): TLR1, LRRFIP1, MEF2C, ISG15, BTK, IL6ST, KLHL12

Column: Table_1.xlsx-S2-Unnamed_274
Caption: low-risk group ( Figure 6H ). Detailed results of GSVA were listed in the **Data Files S8**  Results of GSVA for high and low-risk groups  Click here for additional data file
Genes (7): TACR1, MET, IL7, LRRC8C, BSG, MFNG, DHX58

Column: Table_1.xlsx-S2-Unnamed_275
Caption: low-risk group ( Figure 6H ). Detailed results of GSVA were listed in the **Data Files S8**  Results of GSVA for high and low-risk groups  Click here for additional data file
Genes (8): TNFAIP3, BRD4, TEK, IRAG2, CHP1, GRK3, MICB, CXCL8

Column: Table_1.xlsx-S2-Unnamed_276
Caption: low-risk group ( Figure 6H ). Detailed results of GSVA were listed in the **Data Files S8**  Results of GSVA for high and low-risk groups  Click here for additional data file
Genes (8): TGFBR1, IL9, ZNF599, CXCL9, LRCH1, BMF, LARGE2, TFR2

Column: Table_1.xlsx-S2-Unnamed_277
Caption: low-risk group ( Figure 6H ). Detailed results of GSVA were listed in the **Data Files S8**  Results of GSVA for high and low-risk groups  Click here for additional data file
Genes (8): SOAT1, INHA, TGFBR2, MNDA, BLNK, LPL, FCN2, JCHAIN

Column: Table_1.xlsx-S2-Unnamed_278
Caption: low-risk group ( Figure 6H ). Detailed results of GSVA were listed in the **Data Files S8**  Results of GSVA for high and low-risk groups  Click here for additional data file
Genes (8): RUBCNL, LPCAT2, SEC24A, MPP1, BLK, MUC4, TGFBR3, INHBA

Column: Table_1.xlsx-S2-Unnamed_279
Caption: low-risk group ( Figure 6H ). Detailed results of GSVA were listed in the **Data Files S8**  Results of GSVA for high and low-risk groups  Click here for additional data file
Genes (8): THRA, GCA, JADE3, LPAR6, MRC1, BIRC3, INHBB, F2R

Column: Table_1.xlsx-S2-Unnamed_280
Caption: low-risk group ( Figure 6H ). Detailed results of GSVA were listed in the **Data Files S8**  Results of GSVA for high and low-risk groups  Click here for additional data file
Genes (8): LMO2, ELN, PPP1R18, BCL7A, PLPP5, INHBC, THRB, MYO1F

Column: Table_1.xlsx-S2-Unnamed_281
Caption: low-risk group ( Figure 6H ). Detailed results of GSVA were listed in the **Data Files S8**  Results of GSVA for high and low-risk groups  Click here for additional data file
Genes (7): BCL11A, TIE1, MTX1, LMBRD1, IL27, FPR1, INHBE

Column: Table_1.xlsx-S2-Unnamed_282
Caption: low-risk group ( Figure 6H ). Detailed results of GSVA were listed in the **Data Files S8**  Results of GSVA for high and low-risk groups  Click here for additional data file
Genes (7): INS, TNFRSF10A, MAPT, LITAF, MYD88, RBM7, BANK1

Column: Table_1.xlsx-S2-Unnamed_283
Caption: low-risk group ( Figure 6H ). Detailed results of GSVA were listed in the **Data Files S8**  Results of GSVA for high and low-risk groups  Click here for additional data file
Genes (7): TNFRSF10B, INS-IGF2, MYH10, DCLRE1C, LIPA, BACE2, LYZ

Column: Table_1.xlsx-S2-Unnamed_284
Caption: low-risk group ( Figure 6H ). Detailed results of GSVA were listed in the **Data Files S8**  Results of GSVA for high and low-risk groups  Click here for additional data file
Genes (7): MYO1D, CD40, TNFRSF10C, CCL5, INSL3, ATP6V0A1, LILRB4

Column: Table_1.xlsx-S2-Unnamed_285
Caption: low-risk group ( Figure 6H ). Detailed results of GSVA were listed in the **Data Files S8**  Results of GSVA for high and low-risk groups  Click here for additional data file
Genes (7): LHFPL2, DOCK5, ATP5F1B, MYO6, TNFRSF10D, LEP, INSL4

Column: Table_1.xlsx-S2-Unnamed_286
Caption: low-risk group ( Figure 6H ). Detailed results of GSVA were listed in the **Data Files S8**  Results of GSVA for high and low-risk groups  Click here for additional data file
Genes (7): LGALS9, INSL5, CYLD, TNFRSF11A, ATG4A, MYO7A, CNGB3

Column: Table_1.xlsx-S2-Unnamed_287
Caption: low-risk group ( Figure 6H ). Detailed results of GSVA were listed in the **Data Files S8**  Results of GSVA for high and low-risk groups  Click here for additional data file
Genes (7): ARHGEF3, LDLRAD4, NUBP1, INSL6, TNFRSF12A, KLKB1, ADM

Column: Table_1.xlsx-S2-Unnamed_288
Caption: low-risk group ( Figure 6H ). Detailed results of GSVA were listed in the **Data Files S8**  Results of GSVA for high and low-risk groups  Click here for additional data file
Genes (7): CST4, NELL2, JAG1, LCP2, TNFRSF13B, ARHGAP10, RAB10

Column: Table_1.xlsx-S2-Unnamed_289
Caption: low-risk group ( Figure 6H ). Detailed results of GSVA were listed in the **Data Files S8**  Results of GSVA for high and low-risk groups  Click here for additional data file
Genes (7): TNFRSF13C, APOBEC3B, JAG2, NF1, HPCA, CSRP1, LCP1

Column: Table_1.xlsx-S2-Unnamed_290
Caption: low-risk group ( Figure 6H ). Detailed results of GSVA were listed in the **Data Files S8**  Results of GSVA for high and low-risk groups  Click here for additional data file
Genes (6): ANXA4, SH3BGRL3, TNFRSF14, NFATC3, LAT2, MAPK14
